Paper: PMC11169655
Source: Rummagene, which extracts columns of genes from supplementary tables. Genes are given as human symbols even where the study used another organism, and not in the table's order.

Column: DataSheet1.PDF-4-Peters_rank; DataSheet1.PDF-4-Unnamed_1
Genes (11): ABLIM1, CCR7, CD248, CD27, EEIG1, GZMH, LEF1, LRRN3, MYC, NELL2, SERPINE2

Column: DataSheet1.PDF-5-SLC16A10
Genes (8): ADGRG1, BACH2, FCGBP, FLNB, NOG, NT5E, PDE9A, SYT11

Column: DataSheet1.PDF-5-ENSG00000112394
Genes (7): ADGRG1, BACH2, FLNB, NOG, NT5E, PDE9A, SYT11

Column: DataSheet1.PDF-8-Gene_ID; DataSheet1.PDF-8-Ensembl_ID
Genes (8): ADGRG1, CX3CR1, FCRL6, FGFBP2, GZMH, RHOC, SYT11, TGFBR3

Column: DataSheet1.PDF-9-PRSS23; DataSheet1.PDF-9-ENSG00000150687
Genes (11): ADRB2, C1orf21, GZMB, LGALS1, NKG7, NUAK1, OSBPL5, PDGFD, PPP2R2B, PRR5L, TTC38
